Source: Rummagene, which extracts columns of genes from supplementary tables. Genes are given as human symbols even where the study used another organism, and not in the table's order.

Genes (46): MMP3 RB1 MICA BMPR2 EGR2 MYLIP PPARG MEF2D APP TUSC2 HBP1 JAK1 PURA STAT3 BCL2L11 E2F1 S1PR1 PAK5 ARID4B CRIM1 CCND1 PKD2 CAMTA1 ESR1 VIM TNF ITCH CXCL8 ZBTB7A NCOA3 MAP3K12 E2F3 TP63 RBL2 E2F2 HIPK3 TGFBR2 VEGFA RUNX1 BAMBI TLR7 BCL2 CDKN1A PTEN CREB1 BNIP2
Column: Table_1.DOCX-0-Target_genes
Caption: rno-miR-20a-5p was imported into IPA, and 46 target genes were predicted (**Supplementary Table S1**)  Click here for additional data file

Paper: PMC7069125
